Paper: PMC12066355
Gene lists read by software from the paper's tables and supplementary files (Rummagene). Names were converted to human gene symbols, whatever the organism studied; row order is not kept.

Column: 41559_2025_2669_MOESM3_ESM.xlsx-Supplementary_Table_6-gene_symbol
Genes (87): AADAT, ACTN3, ACTR2, AJUBA, ANKRD53, ARHGAP6, ARHGEF11, BMP15, BTN1A1, BTN3A3, CAPN1, CBLN1, CCKAR, CCNB3, CD22, CHD3, CHORDC1, CIDEB, CLDN15, COL4A5, COL4A6, CYLD, DGKD, DHRS4, DNAJC3, FCRL5, FIS1, GAL3ST3, GIMAP2, GIMAP7, GIMAP8, GPR12, GUCY2F, HAUS3, HTR2C, KCNJ10, KLC2, KLHL22, KLHL33, LEAP2, LPCAT4, LRP10, LTB4R, LTB4R2, MAN2B2, MFAP3L, MMP14, MSMP, N4BP1, NEDD8, NELFA, NHSL2, NIT1, PACS1, PARP14, PFDN2, PHKA1, PICALM, PIK3C3, PNP, PRKD3, RAB39B, RBM4B, RGP1, RIN2, RIPK3, SAMD9L, SAT2, SF3B2, SHROOM4, SIX3, SLC12A3, SLC12A6, SLC7A7, SMIM20, SUPT16H, TBC1D19, TEX261, TINF2, TM4SF5, TMPRSS15, TRIM16, TRIM21, TTC5, USP12, USP50, WASF3
